Gene lists read by software from the paper's tables and supplementary files (Rummagene). Names were converted to human gene symbols, whatever the organism studied; row order is not kept.

Genes (20): JUNB, TNFSF10, IFI6, MNDA, HLA-DRB5, TNFAIP3, IER3, FOSB, IER2, TSC22D3, FOS, ERAP2, HLA-C, XAF1, IFITM3, IFITM2, IFI44L, BTG2, IFIT3, HLA-DQA2
Column: fimmu-15-1439082.nxml-Table_1-Unnamed_0

Genes (8): CD14, MS4A1, FCER1A, CD34, PCNA, GNLY, FCGR3A, IL32
Column: DataSheet1.docx-1-Marker

Genes (12): INTS13, STAT3, SREBF2, BRD4, TBX21, CEBPB, SMC1A, SPI1, IRF1, BCL6, MAF, MYB
Column: DataSheet1.docx-2-Transcription_Factor

Paper: PMC11772891
